Paper: PMC13571155
Gene lists read by software from the paper's tables and supplementary files (Rummagene). Names were converted to human gene symbols, whatever the organism studied; row order is not kept.

Column: mmc10.xlsx-Sheet1-Procr_Cdh5-_Col1a1_signature
Genes (79): AXL, BGN, C1S, CCL11, CCL2, CCL7, CD302, CD34, CELF2, COL14A1, COL1A1, COL1A2, COL3A1, COL5A1, COL5A2, COL6A1, COL6A2, COL6A3, CREG1, CSF1, CTSK, CXCL1, CYB5A, CYGB, DCN, DDR2, DNAJB4, DPT, ECM1, EMP3, FBLN1, FCGRT, FGFR1, FGL2, FKBP7, FKBP9, FSTL1, FXYD1, GEM, GPC3, GSN, GSTM5, HAS1, HK2, HSPB8, HSPG2, HTRA1, HTRA3, IGFBP4, IGFBP6, LGALS1, LRP1, LTBP4, LUM, MFAP2, MFAP5, MICOS10-NBL1, MMP2, MNDA, NID1, OGN, PCOLCE, PCOLCE2, PMP22, POSTN, PTX3, RCN3, SELENOM, SELENOP, SERPINF1, SERPING1, SPARC, SPARCL1, TIMP2, TNXB, TPPP3, VIM, VKORC1, ZEB2

Column: mmc11.xlsx-Sheet1-Genes_in_Claudin-Low_Signature_extracted_from_Dias_et_al_PLoS_One_2017
Genes (422): ABCC4, ACOT9, ACSL4, ACTN1, ACTR1A, ADAM12, ADGRL3, ADH5, ADM, ADORA2B, ADSL, AHNAK2, AKAP12, AKIP1, AKR1B1, ANKRD28, ANPEP, ANXA1, ANXA5, AOX1, AP1S2, APOBEC3C, ARHGAP17, ARHGEF10, ARHGEF40, ARID4A, ARL2, ARSJ, ATAD3A, AXL, BAG2, BASP1, BATF3, BDNF, BFAR, BIN1, BIN3, BMERB1, BMP1, BNC2, C11orf68, CAMK1, CAPG, CAV1, CAV2, CAVIN2, CBX5, CCDC88A, CCN1, CCN2, CCN3, CCNB1, CCNH, CD320, CD70, CDC20, CDCA3, CDH11, CDH13, CDH2, CDH4, CDH6, CDKN2C, CISD1, CKS2, CLIC1, CLIP3, COL3A1, COL4A1, COL5A1, COL5A2, COL6A2, COLGALT1, COMMD4, COPS3, COPS8, CORO1C, CPOX, CRTAP, CSPG4, CSRP2, CTDNEP1, CTNNAL1, CTSB, CTSL, DAB2, DACT1, DCBLD2, DCN, DDR2, DEF8, DENND5A, DEPDC1, DKK3, DLC1, DNAJB4, DNAJC8, DNMBP, DOCK10, DOK1, DPY19L1, DPYD, DPYSL2, DRAP1, DSE, DVL2, DYNC1H1, DYRK3, DZIP1, EBNA1BP2, ECHDC1, EFEMP2, EHBP1, EID1, EIF3G, EIF4A1, EIF5A, ELK3, ELP5, EMP3, EPHA2, EPHA3, ETV5, EVI2A, F2R, FADS3, FAM216A, FAM32A, FAM50A, FARSA, FAT4, FBN1, FBXL7, FERMT2, FGF2, FKBP14, FLNC, FLRT2, FOSL1, FOXD1, FSD1, FSTL1, FSTL3, FYN, FZD2, GADD45A, GADD45GIP1, GAS1, GBE1, GEM, GEMIN6, GFPT2, GJA1, GJC1, GLIPR1, GNAI2, GNG11, GNPDA1, GPN2, GPR176, GPS2, GSDME, GSTO1, GTF2F1, GTF2F2, GTSE1, GYPC, HACD1, HARS1, HBE1, HEXB, HJURP, HLA-DPB1, HMOX1, HNRNPDL, HNRNPM, HOXA4, HRH1, HS3ST3A1, HSD17B11, IFFO1, IFT46, IGF2BP2, IGF2BP3, IGFBP6, IGFBP7, IL11, IL13RA2, IL6, IL7R, ITGA4, ITGA5, ITSN1, KANK2, KAT2B, KIFC3, LAPTM5, LARP6, LDHB, LDHC, LGALS1, LHFPL2, LHFPL6, LIFR, LOX, LOXL2, LPAR1, LSM7, LUM, LY96, MAD1L1, MAGEC1, MAP4, MAP4K4, MAP7D3, MCTP1, MED27, MET, MGAT2, MICAL1, MITF, MMP14, MMP2, MMP3, MOK, MPDU1, MPP1, MRM3, MSN, MT2A, MTCL1, MYDGF, NAP1L1, NCAPG, NECTIN3, NEDD4, NHEJ1, NLGN1, NMT2, NNMT, NPC2, NPM1, NPM3, NPTX2, NR3C1, NRG1, NRP2, NT5E, NUDC, NUP88, ODC1, OSMR, OSTM1, P3H1, P3H2, P3H3, PARP3, PBK, PCDH9, PCOLCE, PDCD5, PDGFC, PDGFRA, PDGFRB, PDLIM7, PFAS, PFDN1, PFN1, PGAM1, PGF, PHLDA1, PID1, PIK3CD, PIMREG, PIN1, PKD2, PKIG, PLAC8, PLAU, PLIN3, PLK1, PLOD1, PLPP1, PMP22, PNMA2, POGLUT2, POLR3D, POSTN, PPARG, PPRC1, PROCR, PROS1, PRPF8, PRR16, PRR3, PRRX1, PSMG1, PTGES3, PTPRG, PTTG1, PTTG2, PTX3, QKI, RAB27A, RAB32, RAB8B, RANGRF, RARS1, RBFOX2, RBMS3, RCN3, RFTN1, RGS17, RGS20, RHOQ, RNF25, RPL26L1, RPP14, RRP9, RTL8C, S100A3, SACS, SAFB2, SATB2, SDCBP, SEC13, SEC23A, SENP3, SERPINE1, SF3A3, SGCB, SGK1, SH2B3, SH3BGRL3, SHISAL1, SHOX2, SLC16A7, SLC20A1, SLC2A3, SLC35G2, SLC39A14, SLFN12, SLIT2, SNAI2, SNAPC1, SNCA, SNRNP40, SNX7, SOAT1, SPAG7, SPARC, SPDL1, SPOCK1, SPRY2, SQSTM1, SRGN, SRPX, SRSF6, ST3GAL2, ST3GAL6, STK10, STX2, SUMF2, SUSD5, SYDE1, SYNC, TAF9, TCEAL9, TFPI, TFPI2, TGFB1, TGFBI, TGFBR2, THG1L, THOC6, THOP1, THY1, TIMM44, TIMM8A, TIMP1, TIPIN, TMED1, TMEM158, TMEM43, TMEM47, TMPRSS15, TNFRSF1A, TNPO1, TOX, TPM2, TPM4, TPST1, TRAF3, TRAM2, TRIO, TRMT1, TTC1, TUBA3C, TUBB3, TUBB6, TWIST1, TXNDC15, UBE2S, UPP1, UROD, USE1, UTP11, VCAN, VCL, VEGFC, VIM, WDR12, WDR46, WIPF1, WLS, WNT5B, WRAP53, ZEB1, ZEB2, ZFPM2, ZMYM6, ZWILCH

Column: mmc12.xlsx-Sheet1-List_of_differentially_expressed_genes_in_Procr_Cdh5_Cd36_subpopulation_Claudin-low_genes_removed
Genes (104): ABCA1, ABCG2, ACKR1, ADAMTS4, ADAMTS9, ADGRF5, AKAP13, APBB2, APOLD1, AQP1, ARHGAP31, BMP4, C1QTNF9, CASP5, CD200, CD36, CDH5, CLDN5, CSF3, CST3, CYP4B1, CYTL1, CYYR1, EBF1, ECSCR, EMCN, EMP1, ENG, EPAS1, ESAM, ETS1, FABP4, FGL2, FLI1, FLT1, FXYD5, GBP2, GBP6, GCOM1, GIMAP6, GNGT2, GPIHBP1, GPR4, HBEGF, HIF1A, HS3ST1, ICAM1, ICAM2, IFI16, IL6ST, INSR, ISG15, JAM2, KANK1, KLF2, LEPR, LGMN, LMCD1, LMO2, LRRC32, MECOM, MMRN2, MNDA, MUSTN1, MYCT1, NFKBIA, NOS3, NRP1, PDLIM1, PECAM1, PLVAP, PNP, PPFIBP1, PREX2, PTPRB, RAMP2, RAPGEF4, RASIP1, RBP7, RCAN1, RGL1, RGS16, RND1, RNF125, RPS6KA3, S1PR1, SELE, SELP, SEMA6A, SLFN5, SNCG, SOX7, SPARCL1, STOM, TCF4, TEK, TGM2, THBD, TIMP3, TMEM140, TMEM252, TSPAN7, UNC45B, VWF

Column: mmc13.xlsx-Sheet1-List_of_differentially_expressed_genes_in_Procr_Cdh5_Cd36-_subpopulation_Claudin-low_genes_removed
Genes (83): ANGPT2, ANKRD37, ARHGAP29, BACE2, BST1, BST2, C1orf54, CCL21, CD300LG, CD74, CES2, CFB, CH25H, CHST1, CHST15, CHST2, CHST4, CLEC14A, CLU, CORO1A, CPE, DRAM1, EGFL7, EHD3, ENPP2, FAM167B, FAM3D, FUT7, GAS7, GCHFR, GCNT1, GGT5, GIMAP1, GIMAP1-GIMAP5, GLIPR2, GNB4, GSTP1, HAMP, HCLS1, IL15, IL18BP, IL2RG, IL4I1, ITIH3, KCNJ15, KCTD12, LIPG, LRG1, LRRC3B, LTB, MEOX1, MFNG, NEFH, NPR1, NRROS, NXPH1, PAPSS2, PCDH17, PDE1C, PF4, PGLYRP1, PLEKHG1, PTGDS, SAMSN1, SEMA7A, SERPINA1, SERPINB1, SERPINB6, SERPINB9, SH3GL3, SLCO2B1, SNX20, ST8SIA4, STARD4, SUSD2, TIPE1, TMEM120B, TNIP1, TOX2, TSLP, UBD, UGCG, VAMP5

Column: mmc14.xlsx-Sheet1-List_of_differentially_expressed_genes_in_Procr_Cdh5-_Des_subpopulation_Claudin-low_genes_removed
Genes (55): ABCC9, ABI3BP, ADORA2A, ASPN, ATOH8, C11orf96, C1S, CABP1, CCL11, CCL19, CCL2, CCL7, COL6A3, COX4I2, COXFA4L2, CSMD1, CXCL1, CXCL13, DES, FOXF1, FXYD1, GJA4, GUCY1A1, GUCY1B1, HOPX, ID3, IFITM2, IL1R1, IL33R, KCNE4, KCNJ8, METRNL, MUSTN1, NTRK1, NTRK2, PCDH15, PDE3A, PTGIR, RARRES2, RASGRP2, REM1, RGS5, RGS7BP, S1PR3, SEPTIN4, SERPINA10, SERPING1, SLC15A3, SPARCL1, TBX15, TMEM182, TNFAIP6, TWIST2, VTN, ZMYND15

Column: mmc15.xlsx-Sheet1-List_of_differentially_expressed_genes_in_Procr_Cdh5-_Col1a1_subpopulation_Claudin-low_genes_removed
Genes (77): ABI3BP, ADAMTSL1, ADGRD1, AMY1A, ASPN, BICC1, C1R, C1S, C2, CCDC80, CCL11, CCL2, CCL7, CD248, CD302, CFH, CHRDL1, CLEC11A, CLEC3B, COL1A1, COL1A2, COL5A3, COL6A3, CPXM1, CTSK, CYGB, DPEP1, DPP4, DPT, EFEMP1, EN1, FAP, FGF7, FN1, FNDC1, FXYD1, GABRA3, GDF10, GPNMB, GREM2, HAS1, HTRA3, IGF1, ISLR, ITGBL1, ITM2A, LAMA2, LOXL1, LSP1, METRNL, MFAP5, MNDA, NAALAD2, NDN, NTRK2, OGN, OLFML2B, PAMR1, PCOLCE2, PI16, PODN, PTGIS, RARRES2, SERPINF1, SERPING1, SFRP4, SGCE, SMOC2, SOD3, SPON1, THBS2, TMEFF2, TNFAIP6, TNXB, TWIST2, VIT, WNT2
